Paper: PMC13604266
Gene lists read by software from the paper's tables and supplementary files (Rummagene). Names were converted to human gene symbols, whatever the organism studied; row order is not kept.

Column: v1.xml-Table_2-Function; v1.xml-Table_4-Function
Genes (9): F11 F3 F8 F12 ATP5PF F7 F5 F10 F9
